Paper: PMC9628070
Source: Rummagene, which extracts columns of genes from supplementary tables. Genes are given as human symbols even where the study used another organism, and not in the table's order.

Column: 12885_2022_10239_MOESM4_ESM.docx-0-Target_molecules
Caption: Additional file 4. Supplementary Methods
Genes (10): FUT4, IL7R, IL3RA, CD4, CD19, NCAM1, CD14, CD163, CD8A, PTPRC
